Paper: PMC12571536
Source: Rummagene, which extracts columns of genes from supplementary tables. Genes are given as human symbols even where the study used another organism, and not in the table's order.

Column: IPID2025-7756944.nxml-Table_4-eQTL_gene
Genes (6): NUTM2B, HLA-DQB1, HLA-DRB5, TLR1, TAP2, FCGR2B
